Source: Rummagene, which extracts columns of genes from supplementary tables. Genes are given as human symbols even where the study used another organism, and not in the table's order.

Genes (36): ADRA2C, AQP3, CMPK2, COL17A1, COMMD10, DDX60, DPP4, FST, H2BC21, HERC5, IFI27, IFI44L, IFI6, IFIT1, IFIT3, IFITM1, IRF7, ISG15, LAMP3, LCN2, MMP1, MMP7, MX1, MX2, NECTIN1, NR4A1, OAS2, PRAME, RCAN1, S100P, SAMD9, SAMD9L, SLC6A14, SLFN5, STS, WFDC2
Column: 12885_2019_5996_MOESM1_ESM.docx-0-Gene
Caption: between the OE33 miRZIP-VC SC and the OE33 miRZIP-330-5p SC cell lines (Additional file **1**)  Table S1. Transcriptome gene expression analysis log2 fold change in the OE33 miRZIP-330-5p SC cell line and predicted binding sites for miR-330-3p and miR-330-5p. (DOCX 17 kb)

Paper: PMC6686260
